Paper: PMC11956686
Source: Rummagene, which extracts columns of genes from supplementary tables. Genes are given as human symbols even where the study used another organism, and not in the table's order.

Column: skaf047.nxml-Table_6-Item2
Genes (7): CLDN1 NOD1 NOD2 OCLN TJP1 TLR2 TLR4

Column: skaf047_suppl_supplementary_material.docx-0-Gene2
Genes (8): CLDN1 GAPDH NOD1 NOD2 OCLN TJP1 TLR2 TLR4
